Paper: PMC10583083
Gene lists read by software from the paper's tables and supplementary files (Rummagene). Names were converted to human gene symbols, whatever the organism studied; row order is not kept.

Column: mmc2.xlsx-Sheet1-Table_S1_Differentially_expressed_genes_between_CD141_DDCs_CD1c_DDCs_Related_to_Figure_2
Caption: being overexpressed in CD141hi VitD3 moDCs, the remaining genes exhibiting lower expression (Figure 2A; **Tables S1**)  Table S1. List of differentially expressed genes in the pairwise analysis of CD141+ DDCs/CD1c+ DDCs, related to Figure 2
Genes (626): FRG2C, MIA, PROS1, GAPT, CPED1, KIR2DL4, DMXL2, NPC1L1, RAB5IF, SLC3A2, GPRASP3, UPK2, C1orf21, SIGLEC11, LRRC20, COPZ1, PNMT, RARRES2, LIPG, KRT75, MYH11, MAPK13, NKD1, KDM3A, LRP1, OR2A5, ARHGAP9, SRPX, COL22A1, RGS14, MOCS3, ETNK2, VCX3B, RAB17, PLA2G4F, CES1, MT1H, CANT1, IQCK, CCL23, KLF5, DRAXIN, OCM, SELENOP, KITLG, RHOXF1, IGSF6, NCKAP5, PLCXD3, SYTL1, DNAH11, TAFA1, DNMT1, CEP162, ITGA3, MOCS2, CYP2R1, SLC35B4, FOXD4L3, PBOV1, EBF1, GPR135, SSX4, MAP7, SRSF7, CDS1, WDFY4, TMEM184B, OLFML2B, ZMYM6, LYN, VPS45, CACNA2D3, OR2B3, ZNF233, GNL3, TLR4, CEPT1, RBP7, RGS1, FARSB, GPR157, PLK2, THBS1, ATP8A1, POLR2L, PRKCH, AKAP19, HAPLN3, CAPN13, CYP4A22, COX11, RPL27, CD300A, ACOT11, HKDC1, CELA1, FOXA3, RABGAP1L, ZEB1, TFPI, ZNF300, NXN, MYO7A, SPECC1, B3GAT2, LCLAT1, UBE2N, PRODH, CCDC158, BAALC, LTB4R2, ARAP2, SMAGP, BHLHE41, NCAPG, KANK2, AGPAT5, CFAP96, TNIK, TMEM117, SPIB, NRG1, CD5, RCVRN, BEX1, NRG2, ENTHD1, SOHLH1, DST, SIGLEC12, GRK4, RBMY1J, BLK, TH, PCDHB3, XRCC4, AGTRAP, ALS2, DUSP22, TNNI1, DBNDD2, TTC19, PEA15, HPF1, CCM2L, CAMK1G, TC2N, PRAM1, ACAA2, ETV3L, P2RY2, ALDH3A1, RPL26L1, SYNGR3, AFAP1L2, ABTB3, DMRT1, ESPNL, TBKBP1, TRAF4, FGD4, TMEM37, MYO1D, TPRA1, FUT8, APOB, ELAPOR2, PPIC, EYA4, KYNU, ONECUT2, CHRM3, KIR3DL1, OR8G1, PFKL, SH3GL2, TFCP2L1, HNRNPDL, ATP11A, FCGR1A, TNFRSF6B, HES1, SH3RF1, ROBO1, C20orf144, AHNAK2, ZGRF1, PAGE1, FOXM1, SLAIN1, APOBR, NT5M, KCND2, FPR2, SLC25A42, LRRC36, MT1M, RTKN2, SNRNP70, DLL1, GALNT6, KIFC1, SIAH1, ASAP2, LY75, PPP4R4, KRTAP5-2, FCGR2C, DNER, TMEM204, DNAJA4, LILRA5, F2RL1, ATP6V1B2, KLHL6, ARL1, CHDH, GPR82, LMBRD2, PLEKHF1, MRC2, GGN, LTC4S, TNFRSF11B, ZDHHC15, HSH2D, FKBP6, HBEGF, VWA5A, AUNIP, PEAK3, SHOX, EFNB2, FNDC1, NTSR1, CLEC4C, PODXL2, CYP4V2, CES2, DRC1, RAB6A, WNT5A, SMTNL2, TMBIM6, HSD3B7, OR6C76, NEMP1, MYO3A, NICN1, KCNF1, RAB40B, STX19, SERPINB2, MLKL, AQP7, CMTM1, TET1, ESX1, MTMR6, CGN, CPNE4, RTL8B, ATXN7L1, THSD1, FBXL5, MS4A4A, S1PR3, LOXL3, GPR34, RRAD, SHROOM3, DYRK3, ACO2, MAP3K13, COL6A5, PRRG1, AOX1, PLD2, EQTN, KIF18B, RPL4, CNTN6, CCDC196, DHTKD1, GRTP1, OR5T3, C8G, INSM1, ZNF512, MEFV, CDX2, PLG, MOGAT1, CEP112, MMP14, ABCB7, DBN1, AMPD1, PHLDA3, TFAP2C, NEGR1, FOSL2, RGL2, PKD2L1, ARR3, NEU4, RAB9A, POGLUT1, C2CD3, CD3D, SLC2A6, KIR3DL2, RPGRIP1L, LRRC31, PDGFA, BST1, CIDEB, DIP2C, LRRC45, CCL7, PMFBP1, MFSD12, FAM181A, SLITRK4, RNF34, CLEC4D, MCTP1, NPTX2, SEMA5B, RRN3, C19orf73, DNAAF11, UBASH3A, KCNE3, CDCA3, GH1, CATSPER1, PPM1D, CTDSPL, GABBR1, MYO10, RPL12, PTPRZ1, CD163L1, CACNA2D4, CLEC7A, EGLN3, TLCD5, REP15, AP1G2, C10orf90, DUSP11, OR51V1, DHRS9, NIBAN2, ZNF662, CYTH1, GIMAP8, GFI1, LRRC61, DEPDC1, SPATA45, MUC21, NOC3L, VASH2, ADORA2B, BAIAP2L1, CDT1, SLCO5A1, FAM20B, CAPN11, NTPCR, ZFP3, KCTD14, F13A1, ZNF620, PLIN1, SLC8A1, MAN1C1, KIFC3, CD1C, KIAA1549L, RPS14, POU5F2, OGA, CD36, EIF2AK2, ST8SIA1, GBP1, TRAM1, TLE6, B3GNT6, ZNF583, CRYBB1, MAF, C1QB, DAPP1, ASMTL, PROC, PYM1, HMG20B, MFSD2A, MAPRE3, STARD13, SLC2A14, CTSB, KANK3, TMBIM4, TLR2, PVALB, EDRF1, ECE1, OR5K3, MRPL41, TMEM52B, ANGPTL1, CEACAM1, TSPAN4, ADCK1, TNIP3, SNTG2, MGAT4A, CARD16, TRIM2, CEP126, YBX1, IL16, OR51E1, UBXN8, DDX50, RGS9, DRC10, MYC, SLC18B1, IFNA14, RIPOR2, TMPRSS2, TFE3, EMP2, CASP5, DNAH17, ARHGAP24, NXPE4, SLC35F6, NDUFV1, SPNS3, CRYGS, STEAP2, KCTD6, TMEM65, TAGAP, CIT, TAP1, XAF1, DNAAF19, FAM174B, IL1B, GPR17, OPTN, TTLL9, CAPN1, UCN2, PXDNL, ANKFY1, SLC25A28, HSPB8, C5AR2, KLK1, LETM2, ZNF540, DOK3, ACP3, MYO1G, METTL8, MB, LAIR2, CCNB3, ASGR2, ANXA10, ACHE, OTOA, PDGFRA, CAMK2D, MCF2L, IFT56, TESK1, ZNF766, GPR15LG, TAS1R3, CLDN1, LRRC42, SGSM1, PLPP7, PTPRK, GPR31, REEP2, ENOX1, SYCP1, SPACA4, SEZ6L, CDKN3, CST6, FBXL8, SSUH2, TMCC2, MOXD1, YWHAQ, IL19, ALKBH5, NOA1, RCN3, UGDH, BRD3OS, TMEM200A, GPX4, TWIST1, SERPINA7, PRUNE2, TNFRSF25, INPP5J, RNF38, OSTF1, ITGB6, FXYD4, ALS2CL, FAM9C, DNAH8, FXYD5, LAYN, MKRN1, FAM153A, LRRC73, HAS1, TAS2R1, AMN1, ACSF2, TAS2R13, HERC2, MINDY4, SHCBP1L, GALNT18, TEX101, VCAM1, OR7D2, ERP27, FCGR2B, PTPN20, OSBPL6, SLC16A1, CCRL2, TAOK1, RASGRP1, ZNF70, ZNF106, LTBR, ASIP, STRBP, TBCA, CABCOCO1, MAP9, BBOF1, UNC93A, TNFSF10, GHRH, SPATC1L, CFAP47, KCNK13, ACAD11, EFCAB3, RPL5, INTS3, ERV3-1, MTARC1, DRAM1, PPIL1, CXCR3, IFI35, NUP210L, IGSF21, KIF17, AKTIP, NRTN, KIR2DL5A, CYSRT1, ARAP1, STXBP2, NINJ1, JAKMIP2, ANGPTL5, DOC2B, SLC25A6, RPS3, CMTM2, TIPE2, RPS28, NFXL1, IL1RAP, MBNL3, GAGE12C, HS3ST2, SH3BP1, OR4F21, KHDRBS3, SLC43A2, MYRIP, OLFM4, PDLIM4, SEMA6B, NES, MMS19, KIF23, ACER1, CD300LB, CHN2, HNF1B, GRIN1, KLF12, RAB15, AZI2, TSPAN13, ELOVL3, KCNJ2, WLS, NR2F1, PNPLA1

Column: mmc3.xlsx-Sheet1-Table_S2_Differentially_expressed_genes_between_CD141hi_VitD3_moDCs_moDCs_Related_to_Figure_2
Caption: and mice.25,26 We found that all skin and moDC populations expressed equal levels (Figure **S2**)  Table S2. List of differentially expressed genes in the pairwise analysis of CD141hi VitD3 moDCs/moDCs, related to Figure 2
Genes (210): KHDRBS2, TRIM2, SLC23A3, ZSCAN23, WFIKKN1, EIF3K, NRN1L, IQCF2, SLC32A1, MT1B, OR8B3, IL36RN, OR10G4, BCAS1, KIF2A, HBG1, PRR23A, ADH1C, ZC3H3, CCDC78, UCN2, C10orf90, S1PR1, DNAI1, PARVB, ZNF878, RAB12, PVALB, CBLL2, PODNL1, SLCO5A1, OR2C1, FOXD4L1, RNF150, ZNF132, KRT36, EBI3, HDC, TKTL2, SOCS2, OTOP1, E2F2, HMGCS2, MED12L, CEACAM19, KDR, POTED, HNRNPH2, DEFB135, MISO1, GUCA2B, KRTAP22-2, CPNE4, GYS2, AURKB, OLFML2A, B3GALT6, ACKR1, TMEM236, FMR1NB, CST2, PSCA, TLCD5, TMEM40, PAGE4, MPHOSPH10, TUBA8, AP2S1, ZNF280A, DGKG, LRMDA, SERPINB3, KRTAP8-1, HSH2D, EIF4G1, CCDC178, DEFA6, TAF7L, PYROXD2, EFHD2, RNF44, FAM194C, SPTSSA, MAL, GPRIN2, CIB3, NIPSNAP3B, MALL, SF3A2, BTG1, IL7R, PPFIA1, MTO1, OSR2, OPTC, STH, ALDH1A3, ZNF233, C2CD3, PBK, IDO1, TXLNB, S100A1, LAD1, FSCN1, DRC5, LSM7, TNFRSF11B, TATDN3, ANKRD34B, TICRR, PRAMEF6, MAML3, TMEM134, FNDC11, ODAD2, MRGPRX1, TMEM259, SSBP4, TCHHL1, GPRIN1, MRPS23, PROSER3, OR4D11, SKOR1, ACRV1, VPREB1, SAMD5, PDE4C, HOXB7, EDA2R, OR2G6, GIGYF2, C2CD4D, DPYSL4, TLL2, NEMP1, SEMA6A, SLC5A4, IL32, ANXA3, SLC16A9, FAM120A, GLB1L2, GOLM2, DEFA3, EPYC, DSG2, EPHA7, IGSF3, MRPL54, TYW5, GIT1, SLIT3, NPRL3, GDI1, IQSEC3, PCDHGA7, HOXA7, UBD, ZACN, NUTM1, FLT3, RPL36A, FNDC1, CATSPERB, KCNG4, NECTIN3, COL4A5, TSEN2, SIGLEC16, CPA3, OR52I2, FGF9, RADX, ALDH3A1, PDX1, ST8SIA1, ANXA8, IL12A, PSPN, NFATC2, GDF7, MAT1A, AMPD1, PEAK3, HSD3B1, ZNF107, LIPG, MARCKSL1, INSM2, CYP2A7, DNASE1L2, TMEM121, GPR88, ASIC1, TAT, PTX3, JPH1, APOBEC3H, MPL, ABCC8, OR52H1, SIGLEC1, IL13, CCR4, SLC25A36, LCN6, ABTB2, NPC1
